Gene lists read by software from the paper's tables and supplementary files (Rummagene). Names were converted to human gene symbols, whatever the organism studied; row order is not kept.

Genes (16): KIT, CD33, DSG3, CD38, CD34, CD19, CD22, PTPRC, ANPEP, DSG1, GYPA, TFRC, THY1, CD14, DSG2, MME
Column: 10456_2016_9520_MOESM3_ESM.docx-0-Specificity
Caption: Supplementary material 3 (DOCX 18 kb)

Paper: PMC5026727
